Paper: PMC9652891
Gene lists read by software from the paper's tables and supplementary files (Rummagene). Names were converted to human gene symbols, whatever the organism studied; row order is not kept.

Column: 12917_2022_Article_3491.nxml--Variable
Caption: muscle and injured muscles treated with PRGF and Saline solution are described in Table **3**  Level of expression of MYOD1, MYF5, MYOG and MSTN genes for PRGF group, Saline solution group and Control group (normal skeletal muscle)at 1 (T1), 2 (T2) and 4 (T4) weeks after treatmentMYOD1Saline solutionControlT2T4MYF5MYOGMSTN
Genes (5): CD4 MSTN MYF5 MYOD1 MYOG
